Paper: PMC11336873
Source: Rummagene, which extracts columns of genes from supplementary tables. Genes are given as human symbols even where the study used another organism, and not in the table's order.

Column: mmc1.xlsx-riskDiff-gene
Genes (385): ABCC2 ACTL8 ADGRF4 ADH1B AFP AHNAK2 AKAP12 AKAP14 AKR1B10 AKR1B15 AKR1C1 AKR1C2 AKR1C3 ALDOB ALOX15 AMPD1 ANLN APCDD1L APOBEC4 ARHGAP11A ARHGEF4 ASPM AUNIP AZU1 BCAN BCL2L10 BLK BLM BMAL2 BPIFB1 BTBD16 BTNL9 BUB1 BUB1B C11orf16 C11orf97 C1orf87 C22orf15 C6 C6orf118 CA10 CABCOCO1 CAPN3 CAPS CAPSL CCDC17 CCDC187 CCDC33 CCDC60 CCDC78 CCNA2 CD109 CD164L2 CD19 CD1A CD207 CDA CDC20 CDC25A CDC6 CDCA2 CDCA5 CDHR3 CDHR4 CEACAM7 CELF3 CENPA CENPF CEP55 CES3 CFAP100 CFAP141 CFAP144 CFAP157 CFAP161 CFAP276 CFAP43 CFAP52 CFAP57 CFAP58 CFAP65 CFAP70 CFAP73 CFAP77 CFAP90 CFAP91 CGA CHAD CIBAR2 CIMIP1 CIMIP2B CIP2A CKAP2L CLDN2 CLEC4F CLXN CNGA4 CPS1 CR2 CRYBG2 CTSH CTSV CXCL5 CYP24A1 CYP2F1 CYP4F11 CYP4F3 DCDC2B DEPDC1 DIAPH3 DIO1 DKK1 DLEC1 DLGAP5 DMBT1 DNAAF1 DNAAF6 DNAH12 DNAH6 DNAH9 DNAI1 DNAI2 DNAI3 DNER DRC5 DRC7 DTHD1 DYNLRB2 DYNLT4 DYNLT5 ECRG4 ECT2L EFHB EFNA2 ELANE ENKUR EREG ERICH3 ERVMER34-1 ESPL1 ETNPPL EXO1 F11 F2 F2RL2 FAM133A FAM216B FAM81B FBN2 FCER1A FCER2 FCRL1 FDCSP FGA FGB FGF12 FGF19 FGFBP1 FGFBP2 FGG FLACC1 FLNC FOSL1 FOXM1 FZD10 GAS2L2 GCLC GGTLC1 GIPR GJB3 GLB1L3 GLDC GLYATL2 GNG4 GPAT3 GPX2 GRAMD1B GREB1L GRP GSTA3 H1-5 H2AC21 H3C2 H3C7 H4C3 HDC HGD HHATL HHIPL2 HJURP HMGA1 HMGA2 HOATZ HOXC12 HOXD1 HROB HTR1D IGF2BP1 IGF2BP2 IGF2BP3 IGFBP1 IL12RB2 IL20RB IL5RA INHA INSL4 INSYN2A IRX1 ITLN1 ITPRID1 KCNF1 KCNK17 KIAA0319 KIF11 KIF14 KIF18B KIF23 KIF2C KIF4A KLK6 KRT16 KRT6A KRT6B KRT83 KYNU LAMA1 LAMA3 LAMC2 LBP LOC102724197 LRRC18 LRRC36 LRRC38 LRRC46 LRRC71 LYPD3 MAGEA1 MAGEA3 MAGEA6 MAGEC1 MAGEC2 MCM10 MDH1B MELK MELTF MGAT5B MKI67 MORN5 MS4A1 MS4A15 MS4A8 MSTN MUC2 MYEOV NCAPG NCAPH NECAB2 NEIL3 NEK2 NHLRC4 NIPAL4 NKAIN1 NKX2-3 NME9 NR0B1 NSG2 NWD1 ODAD1 ODAD3 OGN OPN3 ORC1 PACRG PAH PAX8 PBK PCP2 PCSK1 PDE10A PGC PI3 PKP2 PLA2G1B PLK1 POLQ POPDC3 PPP2R2C PRG4 PRR11 PRSS3 PTGDS PTPRT RAB3B RASGRF1 RASGRP2 RGS20 RGS22 RHOV RNF186 RRM2 RSPH1 RSPH4A RSPO1 RSPO3 RUMY2 S100A12 S100A7 S100P SACK1A SACK1B SAXO2 SAXO4 SBK3 SBSN SCGB1A1 SCGB3A1 SCML2 SCTR SERPINB5 SERPIND1 SERPINE2 SFTPC SGO1 SHCBP1 SHISA3 SKA1 SKA3 SLC13A2 SLC15A1 SLC16A1 SLC2A1 SLC46A2 SLC7A11 SLC7A5 SLCO4A1 SNCG SNTN SOX15 SPAG8 SPEF1 SPIB SPINK13 SPMIP6 SPMIP8 SPX STAC2 STC1 STC2 STMND1 STOML3 STRIP2 SUSD2 TAC4 TAS1R1 TEKT1 TEKT2 TICRR TM4SF20 TNFRSF13B TNNT1 TNS4 TOGARAM2 TOP2A TPPP3 TPSD1 TPX2 TRIM31 TSNAXIP1 TSPAN19 TTC29 TTK TTLL10 TUBA4B TXNRD1 UCHL1 UGDH UPK1B VWA3A VWA3B WDR38 WDR72 ZBBX ZDHHC11B ZMYND10 ZNF474
